Paper: PMC10000046
Gene lists read by software from the paper's tables and supplementary files (Rummagene). Names were converted to human gene symbols, whatever the organism studied; row order is not kept.

Column: animals-13-00878.nxml--Unnamed_0
Caption: triplicate. ACTB was used as a house-keeping gene. The primer sequences are reported in **Table 1**  Primer sequences used in this studySNAIL1SNAIL2TWIST1TWIST2ZEB1ZEB2ACTB
Genes (7): ACTB, SNAI1, SNAI2, TWIST1, TWIST2, ZEB1, ZEB2
